Paper: PMC11036270
Gene lists read by software from the paper's tables and supplementary files (Rummagene). Names were converted to human gene symbols, whatever the organism studied; row order is not kept.

Column: epigenomes-08-00015.nxml-Table_2-Gene
Genes (68): ABCB1, ABL1, ADA, AHR, AICDA, AIRE, APP, ARG1, ARG2, ATG12, BCL3, BCL6, BID, C1QA, C1S, C6, CARD9, CCL24, CCL26, CCR10, CD4, CD55, CD70, CD74, CD80, CD82, CD96, CEACAM6, CIITA, CR1, CSF3R, CXCL1, CXCL10, EGR2, FCGR2B, GZMA, HFE, ICAM2, ICAM5, IFI35, IL11RA, IL16, IL18, IL18RAP, IL1R1, IL1R2, IL1RAP, IL20, IL23A, ITGAM, KLRC4, KLRF1, KLRG2, LAG3, LTB4R, MAP4K1, NCF4, NFKBIZ, NT5E, PIGR, PRF1, PRKCD, PTPN22, RAG1, S1PR1, SOCS3, TLR3, TRAF6
